Paper: PMC6465515
Source: Rummagene, which extracts columns of genes from supplementary tables. Genes are given as human symbols even where the study used another organism, and not in the table's order.

Column: Data_Sheet_1.docx-0-Gene
Caption: (Bio-Rad). Gene expression was normalized using 18S rRNA. Primer sequences used are listed in **Table S1**  Click here for additional data file
Genes (7): CXCL2, CXCL6, CXCL3, CXCL5, CXCL8, CXCL1, PPBP
